Paper: PMC13614166
Gene lists read by software from the paper's tables and supplementary files (Rummagene). Names were converted to human gene symbols, whatever the organism studied; row order is not kept.

Column: v1.xml-5-derivative; v1.xml-6-Unnamed_0; pg6c00105_si_001.pdf-5-Derivative; pg6c00105_si_001.pdf-6-Derivative
Genes (5): C2 C3 C4A C5 C6
